Paper: PMC8170645
Gene lists read by software from the paper's tables and supplementary files (Rummagene). Names were converted to human gene symbols, whatever the organism studied; row order is not kept.

Column: etm-22-02-10226.nxml--Gene_symbol
Caption: The GO functional enrichment and KEGG pathway analyses of each gene are presented in **Table II**  GO functional enrichment and KEGG and Genomes pathway analysis of overlapping genes in the low and medium dosage groupsARFIP2CXCL6SHBSHC1COL6A1ELNITGA2MAN1B1SAMD9L
Genes (9): ELN, SHC1, MAN1B1, ITGA2, ARFIP2, SHB, CXCL6, SAMD9L, COL6A1
